Paper: PMC8914485
Gene lists read by software from the paper's tables and supplementary files (Rummagene). Names were converted to human gene symbols, whatever the organism studied; row order is not kept.

Column: oyab057.nxml--Somatic_alteration
Genes (8): CDK12, PIK3CA, CTNNB1, TP53, TMPRSS2, SPOP, PTEN, AR
